Paper: PMC11070325
Gene lists read by software from the paper's tables and supplementary files (Rummagene). Names were converted to human gene symbols, whatever the organism studied; row order is not kept.

Column: main.nxml-Table_4-Unnamed_0
Genes (5): CSF1R, CCR1, CD14, CCL2, C3AR1
